Gene lists read by software from the paper's tables and supplementary files (Rummagene). Names were converted to human gene symbols, whatever the organism studied; row order is not kept.

Genes (1009): AADAT AASDHPPT ABCB10 ACADM ACAT1 ACE2 ACMSD ACOT13 ACP1 ACP3 ACP6 ACSM2A ACVR1 ACVR2A ACYP1 ADH1B ADH5 ADH7 ADK ADORA2A ADPRS ADRB2 ADSL AGO2 AGXT AHCY AHSP AIFM1 AIMP1 AK4 AK6 AKR1B1 AKR1B10 AKR1C1 AKR1C2 AKR1C3 AKR1D1 AKT1 AKT2 ALB ALDH1A1 ALDH2 ALDH3A1 ALDH4A1 ALDH5A1 ALDH7A1 ALDOA ALOX5 ALPP AMY1A AMY2A ANG ANGPT1 ANGPT2 ANKRA2 ANP32A ANPEP ANTXR2 ANXA2 ANXA5 AOC1 AOC3 AP2B1 APCS APEX1 APOBEC3G APRT APTX AQP5 ARF1 ARF6 ARG1 ARG2 ARHGAP1 ARHGDIA ARL1 ARL8A ARSA ARTN ASB9 ASF1A ASPA ATAD2 ATG12 ATG5 ATIC ATL1 ATOX1 AUH AURKA AZGP1 AZU1 B2M B3GAT1 B3GAT3 B4GALT1 BANF1 BBOX1 BCAT2 BCHE BCKDHA BCKDHB BCL2A1 BCL6 BIRC5 BLVRB BMP2 BPGM BPHL BRF2 BROX BST1 BST2 BTK C1QA C1QC C8G CA1 CA12 CA13 CA2 CA3 CA4 CA9 CAB39 CALM3 CALR CAMK2D CANT1 CAPNS1 CARM1 CASQ1 CAT CBL CBR1 CCL2 CCL3 CCL5 CCNA2 CCNB1 CCNC CCND1 CCNK CCNT1 CD1A CD1B CD1D CD207 CD209 CD274 CD38 CD40LG CD47 CD55 CD59 CD69 CD8A CDC14B CDC20 CDC42 CDC7 CDK1 CDK2 CDK4 CDK5 CDK5R1 CDKN2C CEACAM1 CEACAM3 CEACAM6 CENPA CES1 CETP CFL1 CGA CGAS CGB3 CHEK1 CHI3L1 CHI3L2 CHIA CHIT1 CHKA CISD1 CISD2 CKB CKS1B CKS2 CLC CLEC1B CLEC2D CLEC3B CLEC4C CLIC1 CLIC2 CLK1 CLK3 CNOT9 CNR1 COMT COPS2 COPS3 COPS4 COPS7A COPS8 COTL1 CPA1 CPA4 CPB2 CPTP CRABP2 CREBBP CRP CRYGD CSF2 CSF3 CSNK1D CSNK1G3 CSNK2A1 CSNK2A2 CSNK2B CST3 CST6 CSTA CSTB CTBP1 CTDSP1 CTH CTLA4 CTNNB1 CTNNBL1 CTSB CTSD CTSG CTSK CTSS CTSV CUL3 CXCL10 CXCL13 CXCL8 CYCS CYGB CYP11A1 CYP11B2 CYP19A1 CYP2A13 CYP2A6 CYP2B6 CYP2C8 CYP2C9 CYP2D6 CYP2E1 CYP2R1 CYP51A1 CYP7A1 DAO DAPK2 DAXX DCK DCPS DCUN1D1 DCXR DDAH1 DDB1 DDB2 DDT DDX19B DDX39B DECR1 DEFB4A DHFR DHH DHODH DHPS DIABLO DLD DMC1 DNAJB1 DNM1 DOT1L DPP3 DPP4 DPP7 DPYSL3 DPYSL5 DTYMK DUSP11 DUSP19 DUSP26 DUSP3 DUT DYNLL1 DYNLL2 DYRK1A DYRK2 ECI2 EED EEF1E1 EFNA5 EGLN1 EIF4A3 EIF4E EIF4E2 ELANE ELOB ENO2 ENPEP EPHX2 ERAP2 ERI1 ESRRA ESRRG ETFA ETFB EXO1 EXOSC10 EZR F12 F9 FABP1 FABP3 FABP4 FABP5 FABP6 FABP7 FARS2 FASLG FBP1 FBP2 FBXW7 FCER1A FCGR2A FCGR3B FCGRT FCN1 FCN2 FCN3 FDPS FECH FEN1 FGB FGF1 FGF13 FGG FH FHIT FKBP1A FKBP1B FLT3LG FNTA FNTB FOLH1 FOLR1 FOLR2 FSCN1 FSHB FTH1 FTL FURIN FXN G6PD GABARAP GALE GALNT2 GAPDH GAPDHS GATM GBA1 GBA3 GC GCA GCDH GCK GDF2 GFER GFPT1 GFUS GGACT GGCT GGT1 GH1 GIMAP2 GINS1 GINS2 GINS3 GINS4 GLA GLB1 GLO1 GLS GLTP GLUD1 GM2A GMDS GMPR2 GNAI1 GNAI3 GNB1 GNG2 GNPNAT1 GOPC GOT1 GP1BA GPC1 GPD1 GPI GPS1 GRHPR GRK2 GRK6 GSK3B GSR GSTA1 GSTA2 GSTA4 GSTK1 GSTM1 GSTM2 GSTO1 GSTO2 GSTP1 GSTT1 GSTT2B GYG1 GZMH GZMM H2AC4 H2AZ1 H2BC11 H3C1 H4C1 HADH HAO1 HASPIN HBA1 HBB HBG2 HDAC2 HDAC8 HDDC2 HEBP2 HGF HIF1AN HINT1 HINT2 HK1 HLA-A HLA-B HLA-DMA HLA-DMB HLA-DPA1 HLA-DPB1 HLA-DRA HLA-DRB1 HLA-E HLA-G HMBS HMGCL HMGCR HMOX1 HMOX2 HNMT HNRNPA1 HP HPGDS HPSE HRAS HSD11B1 HSD17B1 HSD17B14 HSD17B8 HSP90AA1 HSPA1A HSPA5 HSPA8 HTR2B HUS1 IDE IDH1 IDI1 IDO1 IDUA IFIT5 IFNG IHH IL10 IL10RA IL15 IL17A IL17RA IL18 IL1B IL1R1 IL1RN IL22 IL2RB IL2RG IL34 IL5 IL5RA IL7R IMPA2 ISG15 ITGA2B ITGAM ITGAV ITGAX ITGB1BP1 ITGB2 ITGB3 ITPA ITPKA IZUMO1 JAK1 JMJD6 KARS1 KAT2B KDM1A KDM1B KDM4C KDM4D KDM7A KDM8 KEAP1 KHK KIR2DL2 KIR3DL1 KLHL11 KLK3 KLK4 KLK6 KLK7 KLRD1 KLRK1 KMT5A KPNA1 KPNA2 KRAS KREMEN1 KYAT1 L3MBTL1 LALBA LAMTOR3 LAMTOR5 LCMT1 LCN2 LDHA LGALS1 LGALS2 LGALS3 LGALS7 LGMN LIF LMO2 LTA4H LTC4S LTF LYRM4 LYZ MAD2L1 MAD2L2 MAGOH MAOA MAOB MAP1LC3A MAP1LC3B MAP1LC3C MAPK1 MAPK7 MAT2A MAT2B MAX MCL1 MDH2 ME2 METAP1 METAP2 MGLL MGMT MIEF1 MIF MLST8 MME MMP10 MMP13 MMP2 MMP7 MMP8 MOB1A MPO MR1 MSH3 MSN MTAP MTERF1 MTHFD1 MTHFS MTMR2 MYOC NAA50 NABP2 NAGA NAMPT NANP NCBP1 NCBP2 NDP NDRG2 NECTIN1 NEDD4L NEDD8 NEK7 NF2 NFATC2 NFKB1 NFYB NHEJ1 NLGN4X NME1 NME2 NMRAL1 NMT1 NOS3 NPR3 NQO1 NQO2 NR1D2 NR1H3 NR1H4 NR3C2 NR5A1 NT5C NT5C2 NT5C3A NT5E NT5M NTF3 NTMT1 NUDT1 NUDT16 NUDT2 NUDT21 NUDT5 NXT1 OARD1 OAT OGG1 OLR1 ORM2 OTC OTUB1 OXSM P2RX3 PACSIN2 PADI4 PAH PAK4 PAPSS1 PARG PARK7 PARVA PBRM1 PCK1 PCNA PCTP PDCD10 PDCD6 PDCD6IP PDE10A PDE12 PDE1B PDE2A PDE4A PDE4B PDE4D PDE6D PDE7A PDE9A PDGFB PDHA1 PDHB PDK3 PEBP1 PEPD PF4 PFKFB3 PFKP PFN1 PGA4 PGAM1 PGK1 PGLYRP3 PGM1 PHF5A PILRA PIM1 PIN4 PIR PITRM1 PKLR PKM PLA2G10 PLA2G15 PLA2G2A PLA2G7 PLAU PMP2 PNLIP PNMT PNP POLB POLI POLL POLM PPARD PPARG PPBP PPIA PPIB PPIF PPIL3 PPIP5K2 PPM1A PPP1CA PPP1CC PPP2CA PPP2R1A PPP2R3B PPP2R5C PPP3CA PPP3CB PPP5C PRDX1 PRDX4 PRDX5 PRDX6 PRIM1 PRKAA1 PRKACA PRKAG1 PRKCQ PRKN PRL PRMT3 PRMT5 PROCR PRPF38A PRSS1 PRSS3 PRSS57 PRSS8 PSMB2 PSMD10 PSPH PTEN PTGDS PTGES PTGR2 PTGR3 PTGS2 PTP4A2 PTPA PTPN1 PTPN5 PUF60 PUM1 PUS1 PYCR1 QPCTL QPRT RAB11A RAB11B RAB1A RAB1B RAB4A RAB5A RAB6A RAB6B RAB7A RAB8A RAC1 RAC2 RAC3 RACGAP1 RAD1 RAD52 RALA RAMP1 RAMP2 RAN RANGAP1 RAP1A RAP2A RARB RARG RARS1 RAVER1 RBBP4 RBKS RBM8A RBP1 RBP2 RBP4 RBPJ RECQL RFK RFXANK RGN RGS2 RGS8 RHEB RHO RHOA RHOC RIOX1 RLBP1 RMI2 RNASE1 RNASE2 RNASE3 RNASEH1 RNH1 RORA RORC RPA3 RPE RPGR RRM2 RRM2B S100A10 S100A12 S100A3 S100A4 S100A6 S100A7 S100A8 S100A9 S100B SAT1 SCARB2 SEC14L2 SEC22B SEC24D SELE SENP1 SEPSECS SERPINA1 SERPINA12 SERPINA3 SERPINA5 SERPINA6 SERPINA7 SERPINB3 SERPINB5 SERPINC1 SERPINE1 SETD7 SF3B6 SFTPD SGF29 SGK1 SH2D1A SIAH1 SIRT1 SIRT2 SIRT3 SIRT5 SIRT6 SKP2 SLC2A1 SLC2A3 SLC6A4 SMAD2 SMO SMPD1 SMYD2 SMYD3 SNRNP200 SNRPD1 SNRPD3 SNRPE SNRPF SNRPG SNU13 SNX9 SOD1 SOD2 SORD SORT1 SPHK1 SPIN1 SPINK1 SPR SRC SRI SRM SRP19 SRP9 SRXN1 SSB SSU72 ST8SIA3 STK24 STK3 SUB1 SUFU SULT1A1 SULT1E1 SULT2A1 SULT2B1 SUMF1 SUMO1 SUMO2 SUPT16H SYMPK TARS1 TAX1BP3 TBC1D7 TBP TCN2 TDG TERF1 TF TFAM TFRC TGFBR1 TGM2 TGM3 THG1L THRA THRB TIGIT TIMP2 TKT TLR3 TNF TNFRSF1A TNFRSF21 TNFSF10 TNFSF13B TNNI3 TOB1 TOP1 TP53 TP73 TPH1 TPI1 TPSB2 TPST2 TRAF3 TRAPPC3 TRIM24 TRMT61A TSN TTPA TTR TXN TXN2 TXNL4A TXNL4B TXNRD1 TYMP TYMS U2AF2 UAP1 UBA3 UBA52 UBE2D1 UBE2D2 UBE2D3 UBE2I UBE2K UBE2L3 UBE2M UBE2N UBE2V2 UCHL1 UCHL3 UCK2 UFC1 UFM1 UGDH ULK1 UMPS UNG UPP1 UPP2 UROD VCP VDR VEGFB VHL VNN1 VPREB1 VSIG4 VTA1 WARS1 WDR48 WDR5 WDR77 XYLB YARS1 YOD1 YWHAB YWHAE YWHAG YWHAZ ZG16
Column: peerj-08-8606-s002.xlsx-human_xUMF-Gene
Caption: lists associated with the present study are provided as Supplemental Files (Tables S1 and **S2**)  Protein list for human  Click here for additional data file

Genes (73): ACTG1 ANAPC10 ANO10 AP1B1 ARF1 BUD31 CALM1 CCT2 CCT7 CDC16 CENPA DDB2 DOT1L DYNC1I2 DYNLRB1 EFTUD2 EIF2B1 EIF2B4 ERCC2 ETF1 FAU FKBP1B GABRA1 GABRB3 GABRG2 GADD45GIP1 GNB1 GNG2 GRIN1 GTF2B GTF2H4 GTF2H5 H2AC4 H2AC6 H2BC11 H3-3A H3C1 H4C1 IDE LSM7 MCOLN1 MLST8 NDUFA11 NDUFA12 PFDN2 PHF5A PNO1 POLR2C POLR2E POLR2G POLR2I POLR2L PPIL1 PSENEN PSMA6 PSMD13 RACK1 RAD51 RBM22 RPL18 RPL18A SCN1B SNRPD3 SNU13 TCP1 TFRC TRPV6 TUBA1B TXNL4A UBB UQCR10 VBP1 VCP
Column: peerj-08-8606-s002.xlsx-human_eUMF-Gene
Caption: lists associated with the present study are provided as Supplemental Files (Tables S1 and **S2**)  Protein list for human  Click here for additional data file

Paper: PMC7020816
